Paper: PMC11471141
Source: Rummagene, which extracts columns of genes from supplementary tables. Genes are given as human symbols even where the study used another organism, and not in the table's order.

Column: mmc1.docx-1-Gene
Genes (5): CTSK, BGLAP, MMP9, RUNX2, NFATC1
